Gene lists read by software from the paper's tables and supplementary files (Rummagene). Names were converted to human gene symbols, whatever the organism studied; row order is not kept.

Genes (9): CD36, COX6C, LCP1, NAA38, POLR2G, RETSAT, SESN2, SFMBT2, SYNGR4
Column: pone.0299075.s009.docx-0-Gene

Paper: PMC10903854
